Paper: PMC8777567
Source: Rummagene, which extracts columns of genes from supplementary tables. Genes are given as human symbols even where the study used another organism, and not in the table's order.

Column: 12672_2021_453_MOESM1_ESM.xlsx-Gene_Name-Supplementary_Table_1_List_of_the_84_key_genes_associated_with_the_UPR_unfolded_protein_response_on_RT2_Profiler_PCR_Arrays
Caption: Additional file 1: Table S1. List of the 84 key genes associated with the UPR (unfolded protein response) on RT2 Profiler PCR Arrays. (XLSX 15 KB)
Genes (84): EIF2A, PPP1R15A, CANX, SELENOS, RNF5, ERO1A, PFDN5, HSPA1L, RNF139, INSIG2, SERP1, DNAJB2, ERO1B, ATF6B, UBE2J2, PRKCSH, USP14, SCAP, UBXN4, ATF4, HSPH1, SEL1L, SREBF2, DNAJC4, HTRA4, FBXO6, MAPK10, RPN1, CREB3L3, MAPK8, HSPA2, UGGT1, DERL1, CALR, CCT7, EDEM3, ERP44, HTRA2, HSPA5, TOR1A, NPLOC4, XBP1, SIL1, GANAB, UBE2G2, DNAJB9, SEC63, ERN1, UGGT2, MANF, DNAJC3, AMFR, EDEM1, PPIA, INSIG1, HSPA1B, CEBPB, HSPA4L, DDIT3, HERPUD1, ERN2, TCP1, MBTPS2, ATF6, PFDN2, ATXN3, PDIA3, DNAJC10, GANC, BAX, EIF2AK3, SYVN1, CREB3, UFD1, OS9, DERL2, NUCB1, HSPA4, SEC62, VCP, CCT4, SREBF1, MBTPS1, MAPK9
